Source: Rummagene, which extracts columns of genes from supplementary tables. Genes are given as human symbols even where the study used another organism, and not in the table's order.

Genes (5): CPLANE1 KRT19 PDE5A POLR1C TOM1L2
Column: 12943_2018_936_MOESM3_ESM.docx-0-Gene_Symbol
Caption: value and the number of miRNA-responsive elements (MREs). 8 circRNAs were picked (Additional file **3**)  Table S1. Selected DE circRNAs by microarray and validation by qRT-PCR. *number of MRE targeted by the related circRNA; DE: differentially expressed; FC: fold change; MRE: miRNA response elements (DOCX 17 kb)

Paper: PMC6343327
